Paper: PMC7265486
Source: Rummagene, which extracts columns of genes from supplementary tables. Genes are given as human symbols even where the study used another organism, and not in the table's order.

Column: 41540_2020_136_MOESM3_ESM.xlsx-Sheet_1-target1
Caption: We developed a workflow for ranking synergy enrichment (Fig. **1**)  Supplementary Data 1
Genes (16): AKT1 JAK2 TEK PARP1 BCL2 EGFR PDGFRA HDAC1 MET BRAF KDR FGFR1 MTOR ALK FLT1 RET

Column: 41540_2020_136_MOESM3_ESM.xlsx-Sheet_1-target2
Caption: We developed a workflow for ranking synergy enrichment (Fig. **1**)  Supplementary Data 1
Genes (16): RET BCL2 PDGFRA ALK FLT4 AKT1 CHEK1 KDR BRAF TEK MET JAK2 HDAC1 PARP1 FGFR1 MTOR
